Gene lists read by software from the paper's tables and supplementary files (Rummagene). Names were converted to human gene symbols, whatever the organism studied; row order is not kept.

Genes (206): ABT1 ACADS AGBL4 ANKRD44 AREL1 ARFGEF2 AS3MT ASCC3 ASTN2 BAG5 BEND4 BOLL BORCS7 BRD2 BTN1A1 BTN2A1 BTN2A2 BTN3A1 BTN3A2 BTN3A3 C2 C6orf15 CACNA1C CARMIL1 CDH11 CDH5 CFB CHADL CLIC1 CLP1 CNNM2 COA8 COP1 COQ10B CYP17A1 CYP21A2 DCAF4L1 DCC DLST DRD2 EFNA5 ELAVL4 EMILIN3 ENOX1 EP300 ERCC4 ESR2 EYA2 FADS2 FANCL FCF1 FES FHIT FURIN GPX6 GRIK3 GRM5 GSDME H1-1 H1-2 H1-4 H1-5 H1-6 H2AC1 H2AC11 H2AC13 H2AC14 H2AC15 H2AC16 H2AC17 H2AC4 H2AC6 H2BC11 H2BC13 H2BC14 H2BC15 H2BC17 H2BC3 H2BC5 H3C10 H3C11 H3C12 H3C2 H3C3 H3C8 H4C1 H4C11 H4C12 H4C13 H4C2 H4C3 H4C4 H4C8 HFE HLA-B HLA-DMA HLA-DQA1 HLA-DQB1 HLA-DRA HLA-DRB1 HLA-E HMGN4 HSPA1A HSPA1L HSPD1 HSPE1 HSPE1-MOB4 IGSF9B IMMP2L KCNB1 KCNG2 KLC1 L3MBTL2 LRFN5 MAP9 MARS2 MCHR1 MED19 MEIS2 MICB MSH5 MTHFD1 NCR3 NEGR1 NEU1 NFAM1 NKAPL NOX4 NT5C2 OR2B2 OR2B6 OR2J2 OSBPL3 PCLO PGBD1 PLCL1 POM121L2 PROX2 PRSS16 PSMB8 PSMB9 PSORS1C1 PSORS1C2 PTGIS PUM3 PXDNL RAB27B RANGAP1 RBFOX1 RBX1 RCOR2 RFTN2 RGS6 RIMS1 RPS6KL1 RSRC1 RTN1 SAMD3 SCGN SF3B1 SLC17A1 SLC17A2 SLC17A3 SLC17A4 SLC25A17 SLC30A9 SLC44A4 SORCS3 SOX5 SPPL3 ST13 STAU1 SYNE2 TAP2 TCAIM TCF4 TLE3 TMCO5A TMEM106B TNF TNXB TOPAZ1 TRIM38 TRIM39-RPP21 VRK2 WBP1L XPNPEP3 YLPM1 ZC3H7B ZDHHC5 ZHX3 ZKSCAN3 ZKSCAN4 ZKSCAN8 ZMYND8 ZNF165 ZNF184 ZNF322 ZNF391 ZNF608 ZSCAN12 ZSCAN16 ZSCAN23 ZSCAN26 ZSCAN31 ZSCAN9
Column: 41398_2021_1702_MOESM2_ESM.xlsx-Supplementary_Table_5-Unnamed_1
Caption: Supplementary tables

Genes (81): ABT1 ANKRD44 AS3MT BAG5 BORCS7 BRD2 BTN1A1 BTN2A1 BTN2A2 BTN3A1 BTN3A2 BTN3A3 C6orf15 CACNA1C CARMIL1 CFB CHADL CLIC1 CNNM2 COQ10B CYP17A1 CYP21A2 DRD2 EP300 ERCC4 FES FURIN GPX6 HFE HMGN4 HSPA1L HSPD1 HSPE1 IGSF9B L3MBTL2 MICB MSH5 NCR3 NEU1 NKAPL NT5C2 OR2B2 OR2B6 OR2J2 PGBD1 PLCL1 POM121L2 PRSS16 PSMB8 PSMB9 PSORS1C1 RBX1 RFTN2 RGS6 SCGN SF3B1 SLC17A1 SLC17A2 SLC17A3 SLC17A4 SLC44A4 TAP2 TCF4 TNF TNXB TRIM38 VRK2 ZC3H7B ZKSCAN3 ZKSCAN4 ZKSCAN8 ZNF165 ZNF184 ZNF322 ZNF391 ZSCAN12 ZSCAN16 ZSCAN23 ZSCAN26 ZSCAN31 ZSCAN9
Column: 41398_2021_1702_MOESM2_ESM.xlsx-Supplementary_Table_6-Unnamed_1
Caption: Supplementary tables

Genes (50): AREL1 ASTN2 BAG5 BEND4 BTN1A1 BTN2A1 BTN3A2 C6orf15 CHADL DCC DLST ENOX1 EP300 ESR2 GPX6 HMGN4 L3MBTL2 LRFN5 MEIS2 MTHFD1 NEGR1 NKAPL OR2B2 OR2B6 PGBD1 PROX2 PUM3 RAB27B RBFOX1 RPS6KL1 RSRC1 SLC30A9 SORCS3 SOX5 SYNE2 TCF4 TMCO5A TMEM106B VRK2 ZKSCAN3 ZKSCAN4 ZKSCAN8 ZNF165 ZNF184 ZNF391 ZSCAN12 ZSCAN23 ZSCAN26 ZSCAN31 ZSCAN9
Column: 41398_2021_1702_MOESM2_ESM.xlsx-Supplementary_Table_6-Unnamed_2
Caption: Supplementary tables

Genes (26): BAG5 BTN1A1 BTN2A1 BTN3A2 C6orf15 CHADL EP300 GPX6 HMGN4 L3MBTL2 NKAPL OR2B2 OR2B6 PGBD1 VRK2 ZKSCAN3 ZKSCAN4 ZKSCAN8 ZNF165 ZNF184 ZNF391 ZSCAN12 ZSCAN23 ZSCAN26 ZSCAN31 ZSCAN9
Column: 41398_2021_1702_MOESM2_ESM.xlsx-Supplementary_Table_6-Unnamed_3
Caption: Supplementary tables

Genes (211): ABT1 ACADS AGBL4 ANKRD44 AREL1 ARFGEF2 AS3MT ASCC3 ASMT ASTN2 ATP6V1G2 ATP8A2 BAG5 BEND4 BOLL BORCS7 BRD2 BTN1A1 BTN2A1 BTN2A2 BTN3A1 BTN3A2 BTN3A3 C6orf15 CACNA1C CARMIL1 CDH11 CDH5 CDSN CFB CHADL CLIC1 CLP1 CNNM2 COA8 COP1 COQ10B CTNND1 CYP17A1 CYP21A2 DCAF4L1 DCC DDX39B DLST DRD2 EFNA5 ELAVL4 EMILIN3 ENOX1 EP300 ERCC4 ESR2 EYA2 FADS2 FANCL FCF1 FES FHIT FURIN GPX6 GRIK3 GRM5 GSDME H1-1 H1-2 H1-4 H1-5 H1-6 H2AC1 H2AC11 H2AC13 H2AC14 H2AC15 H2AC16 H2AC17 H2AC4 H2AC6 H2BC11 H2BC13 H2BC14 H2BC15 H2BC17 H2BC3 H2BC4 H2BC5 H2BC7 H3C10 H3C11 H3C12 H3C2 H3C3 H3C8 H4C1 H4C11 H4C12 H4C13 H4C2 H4C3 H4C4 H4C8 HFE HMGN4 HSPA1L HSPD1 HSPE1 IGSF9B IMMP2L KCNB1 KCNG2 KLC1 L3MBTL2 LRFN5 MAP9 MARS2 MCHR1 MED19 MEF2C MEIS2 MICB MOB4 MSH5 MTHFD1 NCR3 NEGR1 NEU1 NFAM1 NKAPL NOX4 NT5C2 OR2B2 OR2B6 OR2J2 OSBPL3 PCLO PGBD1 PLCL1 POM121L2 PROX2 PRSS16 PSMB8 PSMB9 PSORS1C1 PSORS1C2 PTGIS PTPRD PUM3 PXDNL RAB27B RANGAP1 RBFOX1 RBX1 RCOR2 RFTN2 RGS6 RIMS1 RPP21 RPS6KL1 RSRC1 RTN1 SAMD3 SAPCD1 SCGN SF3B1 SLC17A1 SLC17A2 SLC17A3 SLC17A4 SLC25A17 SLC26A3 SLC30A9 SLC44A4 SORCS3 SOX5 SPPL3 ST13 STAU1 SYNE2 TAP2 TCAIM TCF4 TLE3 TMCO5A TMEM106B TMX2 TNF TNXB TOPAZ1 TRIM38 TRIM39 VRK2 WBP1L XPNPEP3 YLPM1 ZC3H7B ZDHHC5 ZHX3 ZKSCAN3 ZKSCAN4 ZKSCAN8 ZMYND8 ZNF165 ZNF184 ZNF322 ZNF391 ZNF608 ZSCAN12 ZSCAN16 ZSCAN23 ZSCAN26 ZSCAN31 ZSCAN9
Column: 41398_2021_1702_MOESM2_ESM.xlsx-Supplementary_Table_7-Supplementary_Table_7_Gene_list_and_annotations_of_256_MET2_genes_used_by_IPA_for_functional_bioinformatic_analysis_of_MET2_PRS
Caption: Supplementary tables

Genes (210): ABT1 ACADS AGBL4 ANKRD44 AREL1 ARFGEF2 AS3MT ASCC3 ASMT ASTN2 ATP6V1G2 BAG5 BEND4 BOLL BORCS7 BRD2 BTN1A1 BTN2A1 BTN2A2 BTN3A1 BTN3A2 BTN3A3 C2 C6orf15 CACNA1C CARMIL1 CDH11 CDH5 CDSN CFB CHADL CLIC1 CLP1 CNNM2 COA8 COP1 COQ10B CTNND1 CYP17A1 CYP21A2 DCAF4L1 DCC DDX39B DLST DRD2 EFNA5 ELAVL4 EMILIN3 ENOX1 EP300 ERCC4 ESR2 EYA2 FADS2 FANCL FCF1 FES FHIT FURIN GPX6 GRIK3 GRM5 GSDME H1-1 H1-2 H1-4 H1-5 H1-6 H2AC1 H2AC11 H2AC13 H2AC14 H2AC15 H2AC16 H2AC17 H2AC4 H2AC6 H2BC11 H2BC13 H2BC14 H2BC15 H2BC17 H2BC3 H2BC5 H3C10 H3C11 H3C12 H3C2 H3C3 H3C8 H4C1 H4C11 H4C12 H4C13 H4C2 H4C3 H4C4 H4C8 HFE HMGN4 HSPA1A HSPA1L HSPD1 HSPE1 IGSF9B IMMP2L KCNB1 KCNG2 KLC1 L3MBTL2 LRFN5 MAP9 MARS2 MCHR1 MED19 MEF2C MEIS2 MICB MOB4 MSH5 MTHFD1 NCR3 NEGR1 NEU1 NFAM1 NKAPL NOX4 NT5C2 OR2B2 OR2B6 OR2J2 OSBPL3 PCLO PGBD1 PLCL1 POM121L2 PROX2 PRSS16 PSMB8 PSMB9 PSORS1C1 PSORS1C2 PTGIS PTPRD PUM3 PXDNL RAB27B RANGAP1 RBFOX1 RBX1 RCOR2 RFTN2 RGS6 RIMS1 RPP21 RPS6KL1 RSRC1 RTN1 SAMD3 SAPCD1 SCGN SF3B1 SLC17A1 SLC17A2 SLC17A3 SLC17A4 SLC25A17 SLC26A3 SLC30A9 SLC44A4 SORCS3 SOX5 SPPL3 ST13 STAU1 SYNE2 TAP2 TCAIM TCF4 TLE3 TMCO5A TMEM106B TMX2 TNF TNXB TOPAZ1 TRIM38 TRIM39 VRK2 WBP1L XPNPEP3 YLPM1 ZC3H7B ZDHHC5 ZHX3 ZKSCAN3 ZKSCAN4 ZKSCAN8 ZMYND8 ZNF165 ZNF184 ZNF322 ZNF391 ZNF608 ZSCAN12 ZSCAN16 ZSCAN23 ZSCAN26 ZSCAN31 ZSCAN9
Column: 41398_2021_1702_MOESM2_ESM.xlsx-Supplementary_Table_7-Unnamed_2
Caption: Supplementary tables

Genes (48): ATP8A2 BTN3A3 C6orf15 CACNA1C CDH11 CDSN CFB DDX39B DRD2 ELAVL4 EYA2 FADS2 H2BC17 H2BC7 H3C11 H3C2 H4C13 HFE HMGN4 HSPA1L KCNG2 MCHR1 MEF2C MEIS2 MICB MSH5 NKAPL NOX4 PRSS16 PSMB8 PSMB9 PSORS1C1 PTGIS PXDNL RBFOX1 SLC17A3 SLC17A4 SLC44A4 TAP2 TCF4 TNF TNXB ZKSCAN3 ZKSCAN4 ZKSCAN8 ZNF165 ZSCAN12 ZSCAN31
Column: 41398_2021_1702_MOESM2_ESM.xlsx-Supplementary_Table_9-Unnamed_1
Caption: Supplementary tables

Genes (48): CACNA1C CDH11 CDSN CFB DDX39B DRD2 ELAVL4 EP300 ESR2 EYA2 FADS2 H2BC17 H2BC7 H3C11 H3C2 H4C13 HFE HMGN4 HSPA1L KCNG2 MCHR1 MEF2C MEIS2 MICB MSH5 NKAPL NOX4 PLCL1 PRSS16 PSMB8 PSMB9 PSORS1C1 PTGIS PXDNL RBFOX1 SLC17A3 SLC17A4 SLC44A4 TAP2 TCF4 TNF TNXB ZKSCAN3 ZKSCAN4 ZKSCAN8 ZNF165 ZSCAN12 ZSCAN31
Column: 41398_2021_1702_MOESM2_ESM.xlsx-Supplementary_Table_9-Unnamed_2
Caption: Supplementary tables

Paper: PMC8630000
